Source: Rummagene, which extracts columns of genes from supplementary tables. Genes are given as human symbols even where the study used another organism, and not in the table's order.

Genes (10): TBL2, DNAJC18, HDGF, FBXO6, TARDBP, PDIA3, FBXO2, SDF2L1, RNF175, SCAMP5
Column: fimmu-13-995974.nxml--Character
Caption: dataset are shown in the heat maps in ( Figures 8E, F ) and **Table 5**  Univariate logistic regressionSCAMP5DNAJC18TARDBPSDF2L1FBXO2FBXO6TBL2RNF175PDIA3HDGF

Paper: PMC9530749
